Paper: PMC1626467
Gene lists read by software from the paper's tables and supplementary files (Rummagene). Names were converted to human gene symbols, whatever the organism studied; row order is not kept.

Column: 1471-2164-7-268.nxml--Gene_symbol2
Caption: lymph nodes in the pelvic region, including three with additional pathologic para-aortic nodes, whereas **1**  Genes differentially expressed in node positive versus node negative cervical tumorsDNAJC9MRPS23PLAC2VWFCSTAPDK2CKS2MGC14151LSM3MRPL11FLJ12716BAI3RCL1NEK1DKFZp586I1420EPB41L4BHYAL1HK2MBNL2FLJ13291KLF3ERO1LMSNTBX3ANXA4NTN4MEF2ADDOST
Genes (24): ADGRB3, ANXA4, CKS2, CSTA, DDOST, DNAJC9, EPB41L4B, ERO1A, HK2, HYAL1, KLF3, LSM3, MBNL2, MEF2A, MRPL11, MRPS23, MSN, NEK1, NTN4, PDK2, RCL1, TBX3, TINCR, VWF
